Gene lists read by software from the paper's tables and supplementary files (Rummagene). Names were converted to human gene symbols, whatever the organism studied; row order is not kept.

Genes (17): ANKHD1, ANPEP, CDH12, CDH13, CIT, CLASP2, DIAPH3, EGFL7, FBXO11, FOXP2, IQGAP3, PAX1, PLEKHA1, THBS1, TPM1, TPX2, YWHAZ
Column: cancers-13-03972.nxml--MYC-Associated_Target
Caption: an odds ratio (OR) of ≥2 with eight proteins exhibiting a 1-sided p-value <0.05 (**Table 4**)  The 61 circulating proteins that exhibited an Odds Ratio >2 for SCLC lung cancerACSL1AJM1AKAP9ALPIAPODC4BPAC9CARD6CCDC115CDHR1CDKL1CTNND2CTPS1DDX31ERCC4FBXL8FGAFGBFGGFUCA1HCFC2HEXDHYDINIGHMJMJD1CKIFC2LAMA4LENG9MAP3K7MAPKAPK5-AS1MBD5MOV10L1MX1NACANLNNUCB2OTUD6APARD3PCNTPDE4DIPPHC1PHRF1PIEZO1PLECPMLPOLR1BRBFARCCD1RNASE4RTKNSLC4A10SLC6A15SPANXA2-OT1THRAP3TNKS1BP1TNNI3KTRIM33TTC6VPS13CWDR44WDR46

Genes (58): ACSL1, AJM1, AKAP9, ALPI, APOD, C4BPA, C9, CARD6, CDHR1, CDKL1, CNOT12, CTNND2, CTPS1, DDX31, ERCC4, FBXL8, FGA, FGB, FGG, FUCA1, HCFC2, HEXD, HYDIN, JMJD1C, KIFC2, LAMA4, LENG9, MAP3K7, MBD5, MOV10L1, MX1, NACA, NLN, NUCB2, OTUD6A, PARD3, PCNT, PDE4DIP, PHC1, PHRF1, PIEZO1, PLEC, PML, POLR1B, RBFA, RCCD1, RNASE4, RTKN, SLC4A10, SLC6A15, THRAP3, TNNI3K, TRIM33, TTC6, VMA22, VPS13C, WDR44, WDR46
Column: cancers-13-03972.nxml--Protein

Paper: PMC8391533
